Paper: PMC11781991
Gene lists read by software from the paper's tables and supplementary files (Rummagene). Names were converted to human gene symbols, whatever the organism studied; row order is not kept.

Column: Table1.xlsx-Sheet1-Genes
Genes (1611): CD40LG, H2AZ1, ELF1, TMEM60, LFNG, GPR155, METTL5, ADARB1, WDR83OS, SRRM2, RBMS1, TXNL4A, WSB1, RPSA, CREBRF, RPS11, SUMO1, NDUFA2, EMB, CD52, RPL26, ALG13, HM13, ASF1A, SMCHD1, GPR108, EEF2, TIMP1, SSB, MAN1A2, RAP2C, COXFA4, SEC13, RPS8, IL32, SELENOT, HSD17B4, PDCD6, CEBPD, KLF9, SAP30, TRADD, ATP5F1C, PNRC2, PPP1R10, C1orf56, UCHL3, ATP5PD, SERINC5, ERN1, ZFAND5, MFNG, SQOR, YWHAB, STXBP2, TRA2B, C6orf89, CD6, TNFSF4, NKG7, TUBA1A, BAX, CLTB, GADD45B, NUTF2, KRT10, SFPQ, POLR2L, SAR1A, DUSP4, LCP1, LY96, CTSZ, RRP36, HSPE1, SRI, MVP, OSTF1, TIFA, CCDC47, MAP2K6, YIPF5, IL2RG, ATF3, TRAPPC2B, GPSM3, RNF167, UBE2Q2, DHRS7, DOK2, LARP4, KANSL1, GADD45A, RPL27, CRTC3, VPS39, EGR2, CD69, PDCD5, ATG4D, SMARCA2, SF3B4, LUC7L, PRF1, PPIB, NECTIN3, PSMA7, LPAR6, SURF2, CCDC12, REL, RPS13, SORL1, GLIPR2, CD8B, AGPAT2, PGK1, SMIM12, CCNL1, MAN2A1, CITED2, NSMCE3, ACTB, TESC, FMNL1, SC5D, EIF2S3, THEMIS, ARPC3, HSP90B1, SNX3, SOS1, POP7, PSIP1, CEMIP2, DNAJC15, CASP4, PFDN5, COMTD1, PSMB10, RHOG, TAPBPL, TNF, STMP1, RNF166, SNU13, IQGAP1, CHMP1B, M6PR, RPS6KA3, MIEN1, PBRM1, MMP25, NLRP3, PSMA3, CCR4, EBP, ERAP2, UBC, CCSAP, TTC14, LETM1, TAGLN2, TSSC4, ICAM3, ELOC, NASP, CTSB, RPL18, UBE2B, PDAP1, COX8A, GOLGA7, CCDC124, GGA1, SUB1, CHST11, VPS51, PNN, PDCD10, CD84, NAP1L1, ATPAF1, C1orf162, NR3C1, TNFSF9, ARMH1, ABRACL, GALT, TMSB4X, AHNAK, PRDM2, CXCR3, CDC42SE1, ADAM19, AP3M2, RPL29, PHLDA1, EIF3D, NCOR1, MYC, TUBB2A, EEF1A1, MT-ND4, RPL27A, NAP1L4, ITM2B, MDM4, MMD, TIAM1, ATP2B4, BIN2, RPL7, TARS3, FLNA, MDH2, DGKH, TNFSF8, GPRIN3, MT-ND5, TPST2, TOB2, RCAN3, MCAM, ZNF652, TNRC6B, REEP5, KLF10, FUBP1, OPTN, EIF4G1, SLC2A3, KRTCAP2, TOR3A, SFXN1, CBR1, PPP3CA, NSG1, RRP7A, PRELID1, RBM8A, TPT1, TNFSF14, CALR, TNFRSF25, NAA10, ANXA6, SATB1, RPS2, GZMH, CAMK4, CYB5R3, ISG15, TMPO, MTHFD2, CDC42EP3, EPC1, PPDPF, SCML1, HLA-B, PIK3R1, TGFB1, NAALADL1, PHTF2, SUGT1, ADGRE5, CDC42, RAN, SUPT4H1, TRAM1, SAMSN1, NTAN1, IL13, DNAJB1, ANKRD44, GNPTG, WDR6, TYMP, H3-3B, BTG2, PEA15, STAM, NDUFAB1, RPL5, IFT25, SLC39A6, ACTN1, ARHGAP5, TXK, LMNA, MFHAS1, PELI1, ST13, TIMM17B, MT-CO1, MAP4K4, NOSIP, POLR2K, AREG, CYCS, TMEM160, FLT3LG, ATP6V0D1, TXN, NEDD8, IRF9, PTGER4, FERMT3, LAS1L, TIGIT, AQP3, SIT1, CSK, GSPT1, ZFP36L2, RGL4, HIGD2A, KLRC4, AKR1B1, POMP, RASGEF1B, RASAL3, NCOA7, PPIL4, FCMR, IFITM2, ARHGDIA, GCC2, COMMD7, NFKB2, TMEM59, ST3GAL1, ZNF428, MIER1, SSBP4, CD27, NSA2, LDLRAP1, RSRP1, ATP5MC3, ELOA, RPL15, MOSPD3, UROD, RPS6, LSP1, CTLA4, RNF216, ALOX5AP, TBC1D15, RPS27L, RSBN1, HNRNPA0, MAP2K2, PNP, CSF2, GOLGA4, SRP19, TMBIM1, CISH, NIP7, ARID5B, TC2N, NUDT14, ETFB, TOMM7, PDCL3, EVI2A, ATP6AP2, SPCS2, GCLM, SERF2, SH3BGRL3, LARP7, TXNIP, ZNF267, IFNG, UBQLN4, APOBEC3G, NANS, GNG5, GPATCH8, METTL26, SRPRB, TPGS1, UBE2S, ASH1L, BCL11B, SH2D2A, AK2, CD200R1, TANK, ATM, SPCS3, DUSP6, SLC38A1, PPIA, SAMHD1, HLA-DRB5, ZNF292, PTMA, EIF3F, TNFRSF12A, SSNA1, BLOC1S1, RHOA, METRNL, DNAJB6, RPL4, MT-CO3, MT1F, ENO1, ORAI1, TLE5, DDX3X, RPL35A, RBPJ, PIGC, SLFN5, HSPA1B, TAF9B, TUFM, LYPLA2, PIK3IP1, MGAT5, PSMA5, HNRNPD, TSPAN2, SLC1A5, CRIP2, CST7, RGS2, CMTM3, ITK, TNFAIP3, ZBTB20, FYN, CTSC, CIRBP, ARHGAP15, ID2, PARP8, INTS6, SUMO2, ADD3, FOSB, TRIM8, RPL21, ATP5F1D, GIMAP1, SEC11C, STUB1, C15orf61, LPIN2, CALM1, ADAM8, HNRNPU, RHBDD2, CAPN2, TPI1, RASGRP2, CD3G, HLA-DRB1, ARF4, CD58, SAT1, TUBB4B, PHF23, LSM10, ARHGAP4, RPS16, CORO1B, CREBZF, SGF29, RPS18, PPP1CB, HLA-C, ANKRD12, NOP53, ATP6V0B, DDX3Y, BIN1, CHD1L, DGKA, H1-10, MLF2, TAF12, TBX21, RAB5C, HSPA8, RPL14, GBP4, IFITM1, TMEM14C, PLCG2, BCAP31, ITGB2, CD96, TMEM120B, HACL2, CD53, DDX21, TSPO, RBM42, ANP32E, UPP1, FRMD4B, APOL6, EIF3A, TMSB10, FTL, SELENOF, UBB, MYCBP, LUC7L3, CD74, CASP1, ADNP, CXCR4, EP300, FDX1, RPS21, C19orf53, CDV3, B4GALT3, CIAO2B, NDUFS8, CAPZA1, RPL37A, LPP, SLA, CLEC2B, ZNRD2, AKR1A1, BBC3, HNRNPA2B1, RAB8B, PRPF38B, RPL7L1, ARGLU1, GNAS, PPM1M, DUSP5, RER1, C12orf75, DHDDS, DDX6, RNF7, BAG1, SEC61G, PCSK7, ARL2, SDF2L1, LSR, RPS15A, TCF7, SDCBP, DNTTIP2, MDH1, HSPH1, RPL34, EWSR1, RNPEPL1, SH3YL1, RAC2, ARHGAP18, EPB41, S100A4, FKBP2, RAB5A, PLAAT3, OAZ1, ILF2, CCDC159, AKIRIN2, DUSP14, PIM3, GAPDH, ITM2A, SF3B1, ATP5MF, SELENOK, TOB1, PPM1A, PRKCB, SF1, MRPL34, TNFSF12, RUNX2, CELF2, BIRC3, IRF1, PSME2, ZDHHC18, CCR7, KLRG1, CDKN2D, GPBP1, HNRNPAB, MYBL1, NAA20, SCNM1, MDFIC, PRXL2C, ARHGEF6, SLC2A4RG, HOPX, RASSF1, CENPV, MYL12A, COLGALT1, ARID1B, RPL13A, CCT5, MSANTD3, RPS15, TSPAN5, UFC1, COPG1, PELO, CD2, SLC16A3, PSMB6, RNF19A, MRPS6, MICOS10, NDUFA11, CREM, PTP4A2, KDM1A, SELENOS, IFI27L2, RPLP2, MYO1G, ZYX, RAB37, CIB1, BCL3, PHIP, CD9, CARD16, NDUFB11, VDAC2, HMOX2, ZMYM5, PHB1, NACC1, PTP4A1, RPL18A, PUF60, MATK, CMC2, NDUFB9, HBP1, BOLA3, SLC3A2, PSMB9, LMO4, ZNRF1, GSTP1, ACTR3, FBXO34, NR4A2, DPP4, PSMB8, LCK, RPS27A, PCBD1, ZBTB10, MT-ND4L, SDHD, CASS4, GNA13, SH3KBP1, ECH1, EIF3E, SERTAD3, PDE4D, PHLDA2, ATP5PF, LDLRAD4, MRPL43, DDX39A, ARID5A, RPL37, YPEL5, MT-ATP6, STAT3, FAS, BHLHE40, MGST3, TRAPPC1, PGAM1, RFLNB, H4C3, ARF6, CENPT, MCL1, AHI1, GSTO1, IPCEF1, LPAR2, SUCLA2, TNFSF11, GMFG, MAGEH1, TNFSF10, DAD1, FAM107B, PBDC1, IGFBP7, CISD3, EZR, CD7, AAK1, PPP1CA, B4GALT4, LRIF1, RPS20, CCR2, SAMD3, GRPEL1, CSGALNACT1, CAST, CMTM8, LASP1, IL17RB, ETS1, AP2S1, GBP5, SETD5, GIMAP4, MTCH1, RPS17, RHOH, PTPN7, PGLS, CYSLTR1, GADD45G, GIMAP7, F8A1, PRDM1, SMCO4, SEL1L, CORO1A, LINS1, ATP2B1, DRAP1, LMAN1, RPS5, PRDX1, LRRFIP1, VCP, DIAPH1, CSNK2B, RNASET2, DYNLL1, ANKRD37, SSR4, PFN1, PRKCH, FAM89B, LAPTM5, TRMT112, TFPT, CD28, FGFR1, NT5C3B, ARL5A, NPM1, DEK, TMEM50A, FAM177A1, CD63, RAC1, SNRPC, KLF2, HSPA1A, PIM1, COX5B, RBM34, CDC42SE2, ACTN4, PRDX2, AKAP13, CHST12, ALAS1, SERTAD1, SLC25A33, HNRNPH3, CNOT9, SELPLG, MYL6, SNAPIN, NAA38, HAPLN3, NOP58, SLC4A7, UQCRC2, TWF2, MT-CYB, ZFP36L1, PHPT1, ARHGEF3, FIS1, MRPL14, MIB1, TMEM42, UGCG, ANXA1, MAPK1, HIF1A, PLIN2, KRT1, SMARCC1, RGS19, STK17B, MBNL1, MAF, NDUFB8, DUSP2, SQSTM1, MSN, FBXO32, NCBP2, GOLGA8B, CCDC167, ATP1B3, DSTN, TUBA1B, CD247, TMEM243, JAK1, SRP14, CLK1, ADTRP, SOD1, HPGDS, PTGDR2, TUBB, RPL13, GNB2, MARCKSL1, CLIC1, YWHAQ, PDE4B, MX1, EIF4A2, BCAP29, NABP1, ECHS1, RPS10, LTN1, CWF19L2, ITGB7, MYO1F, PTGER2, EIF4A3, ATG16L1, MRPL36, COPE, INPP4B, BTN3A2, GBP1, SLC25A5, C9orf78, SEC61B, IFI44, GPR183, TIPARP, BLOC1S2, FGL2, ARPC5L, RPS28, CTSL, IDI1, STK17A, KDM5D, TMEM70, CGAS, GPATCH11, LYSMD2, HOXB2, RNF5, SCML4, COX7A2, HLA-DPA1, LY6E, IRF2BP2, CD55, TBC1D4, CDC5L, IER2, POLR2J, EML4, SVBP, RPL24, TMEM109, UQCRB, PHB2, OGFRL1, PYCARD, CNIH4, ATP6V0E1, VPS26A, VBP1, CKLF, NDUFB10, NCK1, NKTR, JPT1, CD226, TNFRSF4, RPL39, GZMA, PDLIM2, TGS1, CDKN1A, PIN1, DDB2, ATP6V1H, LAMTOR4, PCMT1, SNX10, TNFRSF18, RPS14, IDH2, BBLN, PHF3, PSMC1, CAPG, ARL4A, NUCKS1, GRAP2, CDK2AP2, MGP, CALM2, ATP2A3, AURKAIP1, GYG1, ALYREF, ETHE1, NOL4L, SON, CAPZB, BCL2L1, ITGA6, TMEM200A, ADAR, APOBEC3H, ZBTB16, N4BP2L2, RPS12, BTG1, PEX19, SLA2, NCF1, PLAC8, DNAJB12, FANK1, ARL8A, ARL2BP, UBE2M, ATP6V0E2, CLEC2D, CCDC85B, NDUFB7, TCEA2, EIF6, RPL32, KDSR, GMNN, CHST7, MT-CO2, XCL1, ABHD17A, SPRY1, FABP5, GBP2, ZBTB4, JUN, DERL2, FTH1, SESN3, NCOA2, METTL9, TENT5C, SAP18, PDIA3, EIF4B, TMBIM4, ARHGAP45, LAT, ATP6V0A2, HNRNPA3, SH3BP5, CCL5, ATRAID, RFK, SS18L2, MYADM, CMC1, RNF214, COX5A, LEPROTL1, ISG20, MAP4, SRSF7, DDRGK1, TBCC, CFAP95, MED13, SBDS, BCL7C, PA2G4, H1-3, ATP5F1E, RIPK2, VMP1, UBE2Q1, OS9, EEF1B2, CMTM7, TUBA4A, MT-ND3, GMPR2, RESF1, CD81, STN1, SH2D1A, SNX6, VDAC1, TBCB, ACTG1, RPL23, NDUFA12, PRPF19, ZBTB25, NDUFB2, PABPC1, CHD2, ATP6V1G1, RSRC2, RAB9A, SET, CSDE1, UGP2, UBE2H, LTA, TEX264, LSM7, NUCLEOLIN, NAXE, ARHGDIB, PFKFB3, RBM39, GOLGA2, PRR13, PRMT1, ATF7IP, SLF1, RPL36A, TMEM64, DENND1B, EMC4, FASTK, UBE2A, NDUFC2, NRBF2, SLC25A45, THOC7, LDHA, DYNLT3, PPP1R2, FAM217B, DDX17, CYTIP, RCSD1, SLC25A24, TAGLN, RAB27B, VIM, MID1IP1, SRSF5, RARA, BCAS2, PYURF, PPARG, IER5L, COX6B1, SERPINB9, PPP1R14B, DEGS1, PPP4C, MYDGF, PSTPIP2, KPNA2, ARID4B, XBP1, FXYD5, JUNB, RPL38, PTPRE, MAML2, IER3, SRA1, NEU1, RPL22, UBA52, PTGES3, TMEM9B, PSMC2, LTB, PAXX, PPP1R15A, RPL31, TRAPPC3, PSTPIP1, MBP, RABAC1, SLC38A10, MT-ND6, RAP1A, HECA, NCK2, C21orf91, MYL12B, PRDX5, GCNT1, TTC3, MALT1, ASPH, FNBP4, SARAF, SNX9, LOXL1, CRYBG1, MPC1, HIKESHI, PSMD8, DUSP23, IFNGR1, PTTG1, FUS, ZNF791, STOM, RHOC, RPL30, SH2D4A, YIF1A, STAT1, JMY, USP15, ADH5, EIF5, TCOF1, UBE2I, HNRNPA1, ZNF831, FOS, GLUL, FAM184A, PERP, SHKBP1, SRSF9, SOCS1, IL2RA, MCUB, NR4A1, RNH1, RUNX3, CPD, ARAP2, VAMP8, LITAF, CD320, NIBAN1, MYH9, TMEM259, TSC22D3, MRPS12, PBX4, NICOL1, COTL1, NFKBIA, TOP1, CTSA, SIGIRR, RPL3, PSMA4, ZFP36, TMEM218, HNRNPF, HMGB2, TUT4, SPP1, EMP3, BABAM1, PRDX3, CLU, DDX24, VEGFB, C1QBP, KIF13B, ELOB, CLPP, RP9, TPM3, RACK1, MRPL51, TMED10, ITGA4, UXT, S100A6, GLRX, IDS, BPTF, CNN2, DCTN6, P4HB, EIF3L, MAGOH, PRDX6, TSEN54, ARPC1B, RPS19BP1, PDE3B, UCP2, RHOF, KAT6B, ARPC5, HLA-A, FYB1, LYAR, CHCHD10, FLII, PNISR, LGALS1, PDCD1, MT1X, B4GALT1, RPL23A, NKAP, IKZF1, OASL, MT-ND1, HLA-DPB1, RTKN2, TBC1D20, MAP3K8, MXD4, PLAUR, PRMT2, ATP1B1, GPR171, TCTN3, REEP3, BAK1, TUBA1C, ATRX, CDC14A, PSMB2, FKBP5, KDELR2, RANBP1, GZMM, FHIT, IL6R, CFAP97, TADA3, CTSD, SH3GLB1, TP53BP2, COQ10B, GTF3A, TRA2A, MAP1LC3B, CD300A, ARF5, LAMP1, LSM2, PSMB1, CYBA, NCOR2, ATP5MK, DDX5, RPS3A, GABARAPL1, MKNK1, JUND, EFHD2, TSHZ2, NDUFS5, BZW1, MICOS13, KLF6, COX6A1, HELB, POLR1H, SNAP47, TSNAX, KLF3, DDIT4, SGK3, UBE2L3, RNF125, COPB2, ORMDL2, ATP5F1A, THUMPD1, IQGAP2, DENR, ARPC4, SIRAL2, GADD45GIP1, CCDC88A, CHCHD2, MLLT6, CEBPB, BATF, RHOQ, OCIAD2, GZMK, PPP1CC, PPP1R18, DDX39B, GLIPR1, RMDN3, RAB11FIP1, CCDC86, NUCB2, CCDC107, PLEKHO1, PRNP, CRIP1, TRAF4, PSME1, MAL, IL7R, PRRC2C, MZT2A, IRF2BPL, LEF1, ANXA4, GCNT4, RGCC, PLAAT4, TXNDC17, HCST, RPL22L1, DECR1, MRPL41, RYBP, PIM2, ZNHIT1, COX4I1, GPCPD1, APOBEC3C, PMF1, LGALS3, MRPL1, SRSF2, LDHB, HLA-DQB1, RPS29, LCORL, CCNH, SSBP1, CFL1, TMEM273, TRAF3IP3, CDK6, TBC1D2B, LIMS1, TESPA1, RPS4X, GATA3, QTRT1, CDK4, GSR, RIPOR2, SRGN, LAGE3, HSP90AB1, SLBP, RPS25, AGTRAP, TALDO1, YBX1, GRAMD2B, HNRNPLL, IL9R, SNRNP70, GFUS, CD8A, CH25H, PMAIP1, ATP6V1F, SMC5, CARD19, RPL17, HSP90AA1, NXT1, ITGB1, ANKRD28, DDIT3, TPD52, OSM, GNG2, RPL19, HSPD1, IFI16, NINJ1, GUK1, ANXA5, DNM2, CAMK1, ILK, FAM50A, TSPYL2, SMIM29, ATP5MC2, ZC3HAV1, B2M, ARRB2, PASK, VPS29, NUDT16, MAN1B1, GGA2, PSMC4, AHR, UBE2W, PDCD4, CD3D, NMRK1, RAP1B, RPL9, HLA-DRA, TAMALIN, PABPC4, YWHAZ, EIF5A, RAPGEF1, CAP1, EIF3H, RANGRF, PDIA4, SERPINB1, CAPNS1, TRABD2A, HMGB1, PER1, ARPC2, CSTB, PLEKHA5, SPAST, ID3, MIF, TOX, TBC1D10C, HSPA5, IL6ST, S100A10, CUEDC2, TES, H2AZ2, ANXA2, PSMB3, POR, STX3, CTSW, ZC3H12A, SOD2, SSR3, DDAH2, TERF2IP, ZNF706, WASHC3, UBE3A, CNOT6L, ANP32A, TRAPPC6A, RGS10, SPCS1, DNAJC1, STING1, FAM204A, MEA1, VASP, TMEM141, ARL6IP5, TOX2, PCNX1, CTDNEP1, PPM1G, HLA-F, MPG, CD99, SIAH2, SNRPB, CALM3, RASSF7, NACA, DBI, RHEB, C16orf54, SYTL3, TLN1, ACIN1, NOP10, CD82, FOXP1, MRFAP1, DUSP1, VKORC1, ACADVL, ANAPC11, PNRC1, CCDC90B, FKBP11, CHID1, S1PR4, ADRM1, CD83, NEFL, RGS1, ARHGAP30, TGIF1, HCFC1R1, PARK7, COX7C, RGS16, CHMP2A, PARD6A, SKP1, PSMD1, NDFIP1, CIAO1, GSTK1, ANXA11, PHACTR2, ABHD14A, HERPUD1, METTL8, IFIT3, GTF3C6, DNAJA1, TLK1, DUT, TKT, ZNF207, RNF168, RPS9, SNX5, SLC75A1, APOE, TP53INP1, SEM1, PRKCA, GNPTAB, IL2, ACAA2, RPS23, RPL36, BCL6, NUDT22, SYAP1, H1-4, FOXN2, PDLIM5, TPM4, STK4, SLAMF1, PLP2, ELL2, TMEM14B, ANXA2R, HRAS, EGR1, ZMIZ2, RBMX, S100A11, UQCRQ, ITGB1BP1, ABLIM1, SVIP, SMAP2, PPP2R5C, GTF2B, LPGAT1, RPL10A, IL10RA, GTF2F1, RPL35, GPR65, TRAT1, NDUFV2, RILPL2, KLRB1, MT-ND2, LAMTOR5, ZNF331, APRT, IGFBP4, VPS28, SELL, RPS27, CBX1, SLC9A9, BCL2

Column: Table3.xlsx-Sheet1-TF
Genes (1609): ZBED6, LBX1, ZNF789, PLAGL1, PLSCR1, HOXD9, THAP2, ZNF420, KLF1, ZNF416, PAX5, ZNF746, HES7, IRF8, ZNF605, NPAS1, NR2C2, TIGD3, MSANTD3, ZNF517, ZNF594, AEBP1, VENTX, ZNF41, ZNF619, ZNF432, FOXD4L4, NCOA2, ZNF555, ZSCAN22, SOX5, ESRRA, VSX1, MSANTD1, GLI2, THAP3, RORB, BNC2, RFX4, ZNF367, ZNF329, MESP1, NPAS4, FOXA2, ZNF775, PRRX2, SP110, ZBED11, HEYL, ZFY, ZBTB10, POU4F1, GMEB2, ZNF394, ZNF492, NFXL1, ZNF174, ZNF621, NFKB2, NR1I2, SKOR1, RAX, ZNF800, ZBTB5, ZNF684, ZNF256, GLIS1, ZBTB26, KLF11, IRF7, ZNF716, MBD3, MXI1, ADNP2, ASCL2, ZNF445, ZNF586, PRDM10, NR1H3, TOPORS, IRF2, GPBP1L1, HES4, PAX8, DZIP1, MAFK, SOX1, GLI4, ZNF835, ZNF740, BAZ2A, IRF4, ZNF276, ATMIN, MTF2, ATF4, ZNF423, TRERF1, RFX5, TEAD4, ZNF703, ZNF491, JUNB, ZFP92, GSX1, FOXN3, IRF5, HOXB3, ZNF501, BHLHA15, ZNF618, ZNF623, PIN1, ZNF532, BACH2, ZNF84, LMX1B, IKZF2, IRF9, ZNF287, CRX, ZBTB3, MYSM1, ISL1, MTF1, ZNF154, THAP10, ZBTB8B, ATOH1, ZNF790, ZNF275, DLX2, ZNF585A, ZNF3, SMAD9, EBF4, MSANTD4, ZSCAN2, ZNF804B, ZNF316, TFCP2, ZNF322, HES5, SETBP1, MEIS2, MAFG, ZNF853, MYRF, DRGX, EGR4, ZBED4, ZNF211, POU6F2, ZNF341, SETDB1, ZNF750, NR2C1, FOXI1, KDM2A, ZSCAN32, ZNF230, IRX4, ZNF747, FOXD4L3, IRF6, ZNF382, E2F6, OTP, ZNF705B, TFAP2D, SOX12, MYBL1, ZNF414, ZSCAN26, ZEB1, LHX8, CREB3, ZNF8, ZNF777, ZBTB20, THAP6, ZNF177, PPARD, ZNF551, RREB1, SPI1, EOMES, ZNF320, ZNF219, DLX5, FOXD3, ZSCAN12, SP5, ZNF235, ZNF160, PHF21A, ZNF229, ZNF598, ZNF280A, MXD3, DMRTA2, ZBTB6, ZNF324, ZFHX2, CREB5, KLF17, ZNF595, PAX7, ZFP62, KDM2B, ZNF226, FOXR1, HOXD1, ZNF44, NR3C1, MEOX1, NEUROD6, ATF5, ZNF283, PCGF6, FOXE1, NR5A1, SOX9, ZNF326, PRDM6, CEBPZ, ZNF12, ZNF671, FOXP3, SIX3, ZNF766, ZNF354C, ZNF541, NR6A1, KIN, ZNF548, HOXA13, RFX2, TFEC, PRDM8, ZNF682, ZNF724, ZNF709, HNF4G, BCL6B, DUX4, KLF14, ZNF507, OVOL2, SP140, MTERF1, ARHGAP35, DMRT1, HOXC10, TIGD1, SPIB, CENPS, TIGD6, IKZF4, RHOXF2, HES3, ZNF428, SALL4, ZNF649, ZNF302, HESX1, ZNF780A, ZNF705A, ZNF479, E2F3, ZNF664, AIRE, TP63, ZNF443, OSR1, ZBTB8A, DNTTIP1, ZNF136, ZNF132, ZNF554, TERB1, MTERF4, KLF16, OVOL3, PROP1, E2F5, ZHX3, ZNF575, POU3F1, HOXA6, NEUROD1, ZBTB17, ARNT, ZBTB9, NHLH1, FOXF2, SOHLH2, SOX11, DR1, SREBF2, HIVEP2, ZNF574, FOXD1, ZNF626, ZNF770, ATF1, ZNF461, ZNF654, ZNF705D, SEBOX, ETV2, ZIK1, LIN28A, HIF3A, NR0B1, ZBTB7C, BHLHA9, POU4F2, ELF3, ASCL1, ZNF433, TBP, GCM2, ZNF687, HSFX1, CSRNP2, GSC, ZNF521, MAX, TCF21, TEF, MIXL1, RBCK1, ZNF875, DPF3, ZNF660, ZNF493, JDP2, ZNF248, CENPX, STAT6, ZNF587, TAL1, SP3, ZNF296, AKNA, NFE2L2, E2F7, ZNF697, ZNF207, ZC3H8, TCF15, ZBTB1, CTCFL, ZNF350, ZSCAN25, ZNF816, EMX1, TWIST2, ZNF146, FLI1, ZSCAN4, ZNF669, MBD4, ZNF471, ZNF616, ZNF263, TBX10, LIN28B, FOXO1, HBP1, SMYD3, ZNF408, ARID3A, ZNF20, ZNF28, ZNF526, ZNF43, CDC5L, ELF1, TGIF2LX, JUND, ZNF135, ZNF266, SIX5, HSF4, ZXDB, ZNF749, LCOR, ZNF438, ZNF773, LBX2, SIX4, ZNF100, DLX4, SATB1, MSX2, ZNF35, NRF1, FOXD4L6, ZNF615, TCF3, GATA3, POU2F1, PRDM1, ZNF202, LHX3, HES1, TP73, ZNF362, ZNF33A, NR2F1, ZFP37, RBPJ, ZNF91, SCX, ZNF346, NANOG, ZHX1, TCFL5, TGIF2, ZBTB22, EBF3, SMAD1, TFAP2B, STAT5A, ZNF728, ZNF107, SNAI1, ST18, ZNF625, ZNF180, ZNF397, HOXD8, ZFHX4, SRF, ZBED3, LCORL, ZNF836, NCOA3, CDX2, ZNF580, NFIA, ZNF486, SP140L, CGGBP1, RUNX3, THAP7, CREBL2, MYB, HOXA4, ZBTB7B, ZNF563, ZNF584, CCDC17, MYOD1, HMGA2, ZNF674, ZNF735, BMAL2, ZNF630, ZNF878, ZFX, BRF2, PBX3, ZNF37A, FOSL1, CENPT, CREM, ZMAT1, ZNF567, LEUTX, ZNF469, ZNF726, MAFA, MAF, ZNF610, ZIC3, ZNF845, ZNF66, MYRFL, DMRTA1, ZNF543, AR, ZZZ3, TBXT, NR2E3, ZNF335, GLI3, SNAPC2, LIN54, TFAP2C, BATF2, ZNF776, ZNF518B, ZNF546, ZNF652, ZNF444, POU3F4, MEF2B, ZNF57, CASZ1, ZNF354A, ZNF488, ZNF783, CUX1, ZIM2, YBX2, TIGD2, ZNF148, REL, HOXC5, DLX1, NEUROG3, ZNF285, ZNF641, OTX2, HOXA5, MBD2, FOXM1, ZNF628, CDX1, TFAP2E, ZNF439, ZNF200, MECP2, CREB1, CPEB1, ZNF365, TET1, EBF2, GBX2, ZNF662, HELT, ZNF513, BHLHE41, ZNF737, ZBTB35, SKIL, PHF1, GATA1, TIGD5, NR4A1, NKRF, ASH1L, HLF, ZNF425, ZNF484, BARHL2, ETS2, ZNF26, ZNF112, PRDM15, TRAFD1, ZNF133, SNAPC5, ZNF304, PATZ1, SNAI2, ZNF670, DBX2, HMGN3, SIX6, ZFP2, GTF2IRD1, LHX2, ZNF264, ZBTB40, PRDM2, ARGFX, ZSCAN29, ZBTB45, MTERF3, ZNF528, ZNF613, ZNF143, ZNF45, HOXB8, ZNF407, ZNF318, FOXE3, ZBTB48, KMT2A, DMBX1, ZNF282, SOX3, HOXA10, ATF7, ZNF879, ZNF311, ZNF257, NFX1, FOXD4, ZFP91, ZNF404, SCML4, ZNF280B, ZNF208, WT1, ZNF343, ZNF101, FOXK2, ZNF92, ZNF880, FOXS1, NEUROD4, ZGPAT, ZNF772, ZNF506, FOXN4, HIF1A, ZBTB25, ZBTB24, TCF24, ZNF410, DLX6, FOXL1, PA2G4, OLIG3, ZNF791, ZFP90, HSFY1, CIC, ZNF83, THAP8, ELF5, ZNF347, FOXA1, ZNF292, ZNF578, HOXA3, FOSL2, ZNF608, THAP1, ZNF124, TEAD3, ZNF614, ZIC5, ZNF707, ZNF442, ZNF250, ZNF223, POU2F3, TBX4, ZNF71, GSC2, EVX1, ZBTB43, ZFP3, NFATC1, ZNF550, ZNF487, ZNF596, EN2, ZNF700, HOXA2, REST, ZNF562, ZNF473, GRHL1, CXXC5, KLF13, ZNF860, ZSCAN31, ZNF24, PRDM14, ZNF547, USF2, MYT1L, ZNF576, ETV5, ZNF155, RBAK, TWIST1, ZNF653, TBR1, LHX6, MXD1, ZNF14, PRRX1, SP100, ZNF440, EGR3, SETDB2, ZNF813, ZNF485, SRCAP, ZNF48, FOXI3, MYNN, ZNF530, ZNF236, STAT4, ELK4, THAP9, RELA, ZNF564, DBP, ISL2, SPIC, TLX3, ZNF212, ZBTB12, ZBTB21, ZNF827, ZNF467, ZNF786, ZBTB47, HSFX2, MBD6, ZSCAN10, ZFP30, ZNF415, FIGLA, POGK, RARG, HOMEZ, CREBZF, OTX1, WIZ, PLAGL2, RARB, LMX1A, TCF20, ZNF418, MNT, FOXP1, HLX, ASCL3, INSM2, SPDEF, ZKSCAN7, GCM1, GSX2, ZNF268, CHAMP1, ZBTB18, PLAG1, SOX18, ELK3, ZNF474, NR4A3, ZNF79, SOX8, ZNF557, GLIS2, ZNF496, ZNF319, ELK1, KCMF1, ZKSCAN3, ZNF837, MYOG, ELF4, ZNF169, ZHX2, HSFY2, MNX1, ZFP41, SON, ALX4, KLF6, ZNF888, IRX1, ZSCAN20, CREB3L1, SOX14, KLF9, PITX2, FOXB1, ZSCAN21, ZNF502, ZNF284, BHLHE23, HOXC11, BPTF, NFATC4, POU3F3, ETV7, NR2F2, ZNF534, NR3C2, TFEB, ZNF77, ZNF19, ZNF333, ZFP69B, ZBTB14, ZNF189, XPA, FBXL19, CAMTA1, GATA6, PRDM12, PPARG, ZNF763, ESX1, TSHZ2, BCL11B, SP2, YY2, PRDM16, GATAD2B, ZNF805, ZNF648, ZNF217, BARHL1, BHLHE40, IRX6, ASCL5, HHEX, EMX2, SOX21, BARX1, SOX13, NFYC, ZNF599, FOXG1, ZSCAN5B, TEAD2, ZNF337, LHX1, GFI1B, MITF, ZNF85, HMX2, HOXB2, SOX15, RXRG, IRX5, ZNF764, ZKSCAN2, L3MBTL1, PGR, ZNF768, ZNF629, ZNF678, ZNF141, ZNF334, PBX1, FOXN1, GTF2IRD2B, ZNF280C, ZNF683, ZNF76, ZNF572, TFCP2L1, PRDM5, ETV6, ZIC1, HIVEP3, ZNF184, ZNF195, ZNF157, EVX2, FOXJ3, DMTF1, EHF, ZBTB34, ZNF655, ZNF699, TTF1, SHOX2, ZNF830, ZNF556, SCRT1, ZNF544, NFYB, NFIC, ZNF324B, PITX1, GBX1, ZNF667, TAL2, MBNL2, ZNF16, ZFHX3, ZNF525, GLIS3, HOXD3, IRX3, TBX18, PKNOX2, RFX6, ZNF449, HOXA1, ZNF765, CBLL2, POU1F1, STAT3, NEUROD2, ZNF225, ZNF729, SP6, ZNF300, ZNF761, LYL1, PTF1A, RLF, GMEB1, ARID3B, L3MBTL3, PAX4, VSX2, REXO4, HOXB6, MEIS1, ZSCAN5C, HMBOX1, ZNF140, HMG20B, SAFB2, DLX3, SOX17, ZBTB11, RBPJL, ZNF558, CREB3L3, HOXA9, HAND2, TIGD4, TP53, CARF, ZNF197, KLF15, TCF12, ESR1, MKX, PBX2, ZBTB37, ARID3C, ZNF627, DBX1, RXRA, HOXC4, GATAD2A, ZNF75D, ZNF736, NR2F6, SRY, ZNF710, ZNF490, SAFB, PAX9, ZFP28, ZNF398, FERD3L, NEUROG1, ZGLP1, HOXD13, LHX5, ZNF561, MYBL2, ZNF721, ZNF585B, ZNF224, ZXDA, MEOX2, ZNF793, ZFAT, NHLH2, ZNF451, TBX5, HNF4A, ERF, DMRT3, TCF7L2, RHOXF2B, FOXJ1, ZNF609, THAP5, AHR, POU3F2, ZNF865, LHX9, ZNF142, ZNF831, NCOA1, TBX6, TBX15, ZNF891, ZBED5, TGIF1, ZNF577, RFX7, ZNF665, ZNF565, ZNF692, FOXC2, FOXO3, CHCHD3, NFKB1, ZNF7, ZNF470, FOXR2, ZNF714, HOXD4, LEF1, HOXC9, THRA, ZNF717, KCNIP3, ZNF81, ZNF93, ZNF646, ZNF624, ZSCAN30, ZNF267, GPBP1, USF3, ZFP42, STAT2, CUX2, TERF1, HMX3, ZNF774, ZBTB49, GZF1, EPAS1, CREB3L2, SMAD3, ETS1, ZNF559, ZFP1, ZNF114, ZNF514, THAP11, ISX, ZNF727, ZNF814, KMT2B, ZNF823, NPAS3, ZNF165, E2F4, TBPL1, ZNF260, TFAP2A, CEBPE, TBX20, RFX3, ZNF468, POU5F1B, ZNF69, SCMH1, IKZF3, ZUP1, ERG, HOXB7, ZNF569, ZNF821, CENPA, ZNF730, ZNF512, ZNF385D, ZNF611, ZBTB33, ZNF668, DMRTB1, HNF1A, ZNF560, TFDP1, MYPOP, ZIM3, FOXO6, ZIC2, UNCX, SREBF1, ATF6, HES6, GLI1, HOXA7, PRR12, RAX2, GFI1, IRX2, MBD1, TCF7, ZSCAN18, ZBTB32, ZNF182, BBX, TBX1, MLXIP, ZNF787, ATF6B, ZNF436, ZNF34, ZBTB44, CREB3L4, ARID2, FOXI2, EBF1, RBSN, ZNF446, NRL, SP1, ZNF454, ZNF512B, TBPL2, KLF8, ZNF705G, MAFF, ARID5B, ZNF33B, ZNF681, POU5F1, ANHX, NR5A2, FOXL2, JAZF1, CSRNP3, ESR2, ZNF676, HOXC13, NFE2, HMGA1, ETV3L, SMAD4, PROX2, MEF2C, AHRR, ZNF778, ATF3, MTERF2, ZNF850, JRK, TSC22D1, PAX2, ZNF17, FIZ1, ZNF480, FOXQ1, RAG1, ZNF391, KDM5B, JUN, PURG, ZFP14, HMG20A, ZNF75A, ZNF419, ZNF462, GATA2, FOXH1, TCF7L1, SOX6, ZNF696, REPIN1, NFIX, AHDC1, E2F8, ZBTB4, GATA4, SIM1, PAX3, ZFP64, DDIT3, RUNX1, MYT1, ZNF841, MEIS3, IKZF5, ZKSCAN8, DACH1, ZXDC, TMF1, PRDM4, ZNF117, DEAF1, RHOXF1, ZSCAN23, CSRNP1, SCAND3, ZNF134, ZNF620, DMRT2, FOXF1, TGIF2LY, ATOH7, TERF2, SHOX, BATF, DRAP1, TBX21, OSR2, CPXCR1, MZF1, ZKSCAN5, TRPS1, ZNF843, MEF2D, GTF2I, SNAPC4, FOS, GLMP, FOXP4, ALX1, ZNF354B, OVOL1, HOXB5, HOXC6, ZNF706, ZKSCAN4, FOXN2, ZNF138, KLF5, ETV1, ZNF23, ZNF239, ZNF70, TPRX1, HINFP, VAX2, CXXC4, ZNF232, PAX1, POU2F2, PBX4, PHOX2B, SP4, ZNF273, ZNF2, ZNF417, FLYWCH1, ZNF680, ZNF396, AKAP8, MYCN, ZNF383, ZNF780B, GTF2B, HOXB4, ZNF583, FOXJ2, AKAP8L, KLF2, ZNF792, ZNF782, MSGN1, TEAD1, ZBTB2, USF1, YBX3, FEZF1, INSM1, GRHL2, ZNF679, DNMT1, GABPA, ZNF852, EGR1, DPF1, MEF2A, KLF10, SOX7, SMAD5, IKZF1, ZIC4, KAT7, CBX2, PEG3, ZNF497, ZNF213, ATF2, CENPB, MESP2, SALL2, ZNF701, ZNF500, ADNP, ZNF695, BATF3, ZNF227, SALL3, EGR2, YY1, KLF12, NME2, ZNF460, ZNF98, CEBPB, SOX4, ZNF215, ZNF519, ZNF233, RFX8, CEBPD, CDX4, ZNF529, BHLHE22, VDR, FOXC1, NOBOX, ZNF385A, ZFP57, HIVEP1, TCF23, CAMTA2, HNF1B, MYF6, ZNF214, MYF5, FOXD4L5, TIGD7, HES2, TSHZ3, LHX4, ZSCAN5A, MYC, ZNF524, NFIL3, HAND1, PROX1, HSF1, ZNF592, ZNF516, ZNF281, ZNF277, TSHZ1, CEBPA, ZNF205, ZNF510, ZNF573, NEUROG2, ZNF280D, GLYR1, KLF4, KLF3, BARX2, IRF3, ZNF711, ZNF571, ZNF274, ZNF581, ZBTB46, ZFPM2, HMX1, ZNF10, GRHL3, ZNF483, ZNF808, AEBP2, MSX1, NOTO, MAFB, ZNF527, ZNF566, ZNF597, SATB2, NFE2L3, POU2AF1, ARID5A, SIM2, SNAI3, ZNF181, SP9, BACH1, VEZF1, FOXD2, FOXO4, CLOCK, DOT1L, HOXD10, NR1D1, HOXB9, ZNF385C, SALL1, ZNF366, TBX22, HOXA11, ZFP82, GTF3A, ONECUT2, ZNF552, ZSCAN1, ZNF689, POU6F1, STAT5B, GTF2IRD2, E2F1, RUNX2, DACH2, ZNF658, SP7, SGSM2, ARX, ZNF518A, ZNF253, ZNF234, OLIG2, NFATC2, HOXC12, TFDP3, ZNF331, ZNF691, EEA1, FOXD4L1, HIC2, ZNF771, ZNF606, ZFP69, NR1H4, ZBED2, IRF1, ZNF587B, BSX, ZNF74, ZNF829, RORA, ZNF549, THAP4, TBX19, ZNF395, TLX1, OLIG1, MYCL, SLC2A4RG, PAX6, PPARA, TBX2, RXRB, HIC1, ZNF589, ZNF582, NFAT5, FEZF2, ZNF639, ZSCAN16, TFAP4, FOXK1, ZNF675, ZKSCAN1, PHOX2A, ZNF221, HOXC8, TET3, THRB, TLX2, ZNF99, ZNF80, ZNF579, HSF2, RORC, ZNF785, ZNF784, HSF5, YBX1, SOX10, EN1, ZNF708, ZBTB41, BMAL1, ZNF718, ZBED1, FEV, NAIF1, ZNF568, ZBTB39, ZNF32, PCGF2, ETV3, TET2, THYN1, BCL11A, BAZ2B, ZEB2, ZNF799, ELF2, SIX1, SOHLH1, PITX3, KLF7, PURB, PRDM9, CXXC1, FOXA3, PURA, ZNF430, ZNF175, HOXB1, DMRTC2, ZNF677, ZNF540, PHF20, FOSB, ESRRB, TFDP2, ZNF30, LTF, NR2E1, ZNF254, GATA5, TBX3, ZNF431, ZNF536, MECOM, BCL6, ZNF251, SPEN, JRKL, ZNF18, DPRX, TCF4, ZNF600, XBP1, NANOGP8, ASCL4, SOX2, CEBPG, DUXA, ESRRG, SKI, ZSCAN9, ZBTB42, FOXB2, PKNOX1, ZNF804A, HEY2, ZNF385B, VAX1, ZNF441, UBP1, HOXD11, ALX3, POU4F3, ZNF607, ZNF22, ARNT2, CTCF, BNC1, ZNF358, NFYA, ZNF704, PREB, ZNF713, ONECUT3, MLX, ZNF644, RARA, SKOR2, PRDM13, NFE2L1, ZBTB38, E4F1, POU5F2, CC2D1A, MAZ, PRMT3, ZNF384, FAM170A, AHCTF1, ZBTB7A, NR1H2, RFX1, ZNF570, ZNF672, ZNF222, ANKZF1, L3MBTL4, ZNF90, HEY1, SCRT2, HOXD12, PDX1, ZNF732, ATOH8, ZNF317, NR1D2, NANOGNB, MGA, ETV4, ZNF844, ZNF688, NR4A2, NFATC3, NFIB, ZNF25, MXD4, E2F2, STAT1, NR1I3, FOXP2, ZNF846, THAP12, TFE3, MSC, RELB, ZFPM1, ZNF511, ZNF429, HDX, ZNF883, NPAS2, NACC2, ZNF345, SIX2, ZBTB16, ZNF286A, SOX30, ONECUT1, ZMAT4, ZNF426, MLXIPL, HOXB13, SPZ1, SP8, ZNF121, ZNF503
